Paper: PMC4844916
Source: Rummagene, which extracts columns of genes from supplementary tables. Genes are given as human symbols even where the study used another organism, and not in the table's order.

Column: fphys-07-00134.nxml--Gene
Caption: CASR gene transcription is regulated by its promoters P1 and P**2**  Comparison between CaSR and AD-related genes transcriptional regulatorsCaSRAPPBACE1PSEN1APOEMAPT
Genes (5): APOE APP BACE1 MAPT PSEN1
